Source: Rummagene, which extracts columns of genes from supplementary tables. Genes are given as human symbols even where the study used another organism, and not in the table's order.

Genes (218): A4GALT AARS1 ACAD10 ADAMTS1 ADAMTS12 ADD2 ADGRD1 ADPRHL1 ALDH1L2 ANGPTL8 ANKRD37 ANPEP ANXA13 AOC3 APOBEC2 APOBEC3H APOE APOL3 ASB10 ASNS AXIN2 B3GAT2 B4GALT4 BCL2L15 BCO2 BEX2 BNIP3 C1QTNF6 CCDC39 CCND2 CCR7 CD274 CEP126 CHAC1 CIDEB CIMIP2B CIST1 CKMT1A CLCA2 CLEC2A CNGA3 CPLX1 CPM CRB2 CTH CTSL CXCL3 CXCL5 CYP3A4 DDR2 DEGS2 DHRS3 DIRAS3 DPEP3 DUOX1 EDAR EDIL3 EDN1 EEF1E1 ENPP5 EPAS1 ESRP1 EVPL EXTL1 FAM107A FAM217A FAM221A FAM43A FBN2 FGF21 FGFR4 FGL1 FHIT FRRS1 FUT1 GARS1 GATA2 GDA GDAP1L1 GFAP GHITM GJA1 GPCPD1 GRIP1 GRIP2 GTPBP2 H3C13 H3C3 HDAC11 HLCS HLF HMCN2 ID1 IER5L IFIT1 IFIT3 IGFBP4 IL12B IL1RAP IL21R IL2RB INHBE IPCEF1 KCNH7 KLF4 KLHL7 LAMA1 LAX1 LOXL4 LRRC63 LRRC66 LRRC73 LTB4R LUM MCEE MEIS2 MEIS3 MIA MKNK2 MMD2 MMP13 MMP9 MRAP2 MTHFD2 MUC20 MX2 MYO16 MYOM1 NIM1K NOTCH3 NOTUM NPBWR1 NUPR1 ODAD1 OLFML2B OLR1 OSCAR OVOL3 PADI2 PADI4 PCK2 PDE1B PDGFRL PDZD2 PHGDH PLA2G12A PLB1 PLCH1 PLCH2 PLEKHG4 PLLP PPOX PRDM1 PRRT1B PSAT1 PSPH PSTPIP1 PTGDR2 PTPRD RAB39B RADIL RASSF6 RETSAT RGS16 RGS8 RHBDD1 RIMS3 RIPOR2 RPE65 RRAD RUNDC3A S100G SAMD11 SCFD2 SCG5 SCUBE3 SDS SELENOV SEMA5B SERPINF1 SLC1A4 SLC1A5 SLC25A45 SLC2A11 SLC3A2 SLC4A5 SLC7A11 SLC9A9 SMAD9 SOCS1 SOSTDC1 SPARC SPON2 STC1 STEAP4 STYXL2 SYT4 TACR2 TEX12 TFAP2B THBS2 THRB THRSP TM4SF4 TMEM176A TMEM26 TMEM37 TMIE TNC TNFRSF21 TNFRSF9 TNNI1 TNS4 TRIB3 UBE2QL1 UNC5CL VEPH1 WARS1
Column: jvi.01827-24-s0006.xlsx-Table_S1-Unnamed_16

Paper: PMC11852836
